Paper: PMC5916973
Source: Rummagene, which extracts columns of genes from supplementary tables. Genes are given as human symbols even where the study used another organism, and not in the table's order.

Column: fimmu-09-00791.nxml--Gene
Caption: extracted to analyze the expression of genes involved in apoptosis and inflammation (Caspase 1, **3**)  Changes in the expression of selected genes in splenocytes from mice immunized with alum-rHBsAg, PRNC-rHBsAg, and PARGNC-rHBsAg restimulated for 12 or 24 h with rHBsAgAlum-rHBsAgB2MTNFIL10IL4IL2INFγIL6IL1βIL17ACASP1CASP3CASP8CASP9Bcl 2FADDCD154CD69CD74TFRCCD86CD80
Genes (18): IL2, CASP3, TNF, IL4, FADD, CD74, IL10, CASP1, CASP8, IL17A, CD69, CD80, CD86, IL6, TFRC, CASP9, CD40LG, B2M
